Paper: PMC6003292
Source: Rummagene, which extracts columns of genes from supplementary tables. Genes are given as human symbols even where the study used another organism, and not in the table's order.

Column: ott-11-3415.nxml--Gene
Caption: DENND1C, SLC25A42, CCNA2, LDHA, IGFBP1, SLC2A1, DAAM2, RGS20, MFI2, LDLRAD3, KLHDC8B, CREG2, and SPATA6. **Table 1**  The 20-gene signatures screened by forward selection and their regression coefficientsCERS4FUT4C3ORF18CYP17A1ASPMHJURPLOC645166DENND1CSLC25A42CCNA2LDHAIGFBP1SLC2A1DAAM2RGS20MFI2LDLRAD3KLHDC8BCREG2SPATA6
Genes (18): KLHDC8B, SLC25A42, SLC2A1, SPATA6, FUT4, CREG2, IGFBP1, LDLRAD3, CCNA2, ASPM, LDHA, CERS4, MELTF, DENND1C, CYP17A1, HJURP, RGS20, DAAM2
